Paper: PMC8234922
Gene lists read by software from the paper's tables and supplementary files (Rummagene). Names were converted to human gene symbols, whatever the organism studied; row order is not kept.

Column: materials-14-03375.nxml--Pre-Treatment; materials-14-03375.nxml--Group
Caption: 1, and significant differences were only found between these two groups (p < 0.05) (**Table 2**)  Bonding failures in absolute numbers; means with standard deviations (SD) and medians with interquartile ranges (IQR) of retention force values (N); statistical differences (p < 0.05) are indicated by different lowercase letters; means of noticeable acoustic click events at the moment of debonding (value = 1) and no click (value = 0)No FailureH2OALCSZPAPACTR
Genes (5): ALLC CALCR ENPEP FUT1 PRG4
